Paper: PMC9730547
Gene lists read by software from the paper's tables and supplementary files (Rummagene). Names were converted to human gene symbols, whatever the organism studied; row order is not kept.

Column: v1.xml-Table_2-Positive
Genes (49): ACTL6A, AFG2A, ATAD5, C18orf54, CASP8AP2, CDKAL1, CHD1, CNOT9, CNTLN, CPSF3, DHX15, DNA2, ERI1, GABPB1, HAUS6, KNTC1, LIN9, MCM6, MSH6, NDC1, NUP107, NUP205, NUP43, NUP54, PCNA, PHF6, POLA1, POLE2, PRPF40A, RBL1, RFC4, RMI1, RRM1, SASS6, SLC25A24, SMC4, SPDL1, SRBD1, SRSF10, STAG1, STAG2, STIL, SUZ12, TMPO, UGDH, USP1, WDHD1, WDR76, ZMYM1

Column: v1.xml-Table_2-Unnamed_2
Genes (49): ABHD12, ABLIM2, AGAP2, ARF3, ARHGEF4, AZIN2, BIN1, CACNA1D, CAMK2B, CAMTA2, CASKIN1, CEP170B, CPNE6, CYP46A1, DMTN, DNM1, FBXL18, FBXO44, GPR61, GRIN1, HSPA12A, IGSF8, IQSEC2, JPH3, KCNMA1, KIAA0513, LYPD5, MAPK8IP3, MINK1, MROH1, NDRG4, PDE4A, PITPNM2, PLEKHA6, PPP2R2C, PTPRN, RAB40B, RAPGEFL1, SNPH, SYP, THY1, TMEM59L, TNK2, TOM1L2, TPPP, TTBK1, TUBG2, UNC13A, ZBTB47
